Paper: PMC8831459
Gene lists read by software from the paper's tables and supplementary files (Rummagene). Names were converted to human gene symbols, whatever the organism studied; row order is not kept.

Column: cd-20-1513_supplementary_tables_suppst1.xlsx-Supplementary_Table_1-Unnamed_2
Caption: Supplementary Tables 1-6  Click here for additional data file
Genes (26): NSD2, KRAS, ETV6, ASXL1, DNMT3A, CUX1, U2AF1, BCORL1, SF3B1, BCL11B, NRAS, FLT3, SRSF2, TET2, GATA3, ABL1, FANCL, RUNX1, IDH2, JAK2, ZRSR2, EZH2, TP53, IRF8, GNB1, CREBBP

Column: cd-20-1513_supplementary_tables_suppst1.xlsx-Supplementary_Table_2-Unnamed_1
Caption: Supplementary Tables 1-6  Click here for additional data file
Genes (21): FGA, MUC6, KMT2E, PRR21, APOBR, CROCC, ITGAD, SPRR3, KRTAP5-7, KRT2, HNF1A, CHERP, MAP4K4, NEFH, SSC5D, CFAP74, UCP2, DSPP, PCLO, MUC2, PAX3

Column: cd-20-1513_supplementary_tables_suppst1.xlsx-Supplementary_Table_5-Unnamed_1
Caption: Supplementary Tables 1-6  Click here for additional data file
Genes (15): CD34, CD80, BST2, CSF1R, CD4, FLT3, IL7R, TNFRSF10B, NCAM1, PTPRC, CLEC4C, CD86, IL3RA, KIT, CD19
